Gene lists read by software from the paper's tables and supplementary files (Rummagene). Names were converted to human gene symbols, whatever the organism studied; row order is not kept.

Genes (6): BCL6, FOXO1, CREBBP, PRDM1, DTX1, TNFAIP3
Column: 12957_2023_Article_3234.nxml--Tumor-specific_mutations
Caption: DNA of lymphoma-related genes in paraffin-embedded tissue sample. Illumina high-throughput sequencing completely covered approximately 39**1**  Tumor-specific mutation in this primary breast diffuse large B cell lymphoma in maleBCL6TNFAIP3PRDM1CREBBPDTX1FOXO1

Genes (24): ATM, AKT1, BCORL1, ATR, CCND3, BIRC3, CDKN1B, ARID1B, CCND1, BTK, BRAF, CALR, B2M, CARD11, APC, BCL6, BCOR, BCL2, AKT2, BCL10, CDKN2A, CCND2, ARID2, ARID1A
Column: 12957_2023_3234_MOESM1_ESM.docx-0-ALK
Caption: DNA of lymphoma-related genes in paraffin-embedded tissue sample. Illumina high-throughput sequencing completely covered approximately 39**1**  Additional file 1: Supplementary Table S1. List of 121 genes related to B-cell lymphoma

Genes (22): AKT2, ATM, CCND1, BCORL1, CCND2, BCL10, ARID1B, BTK, APC, ARID1A, BIRC3, CCND3, CARD11, AKT1, ARID2, B2M, ATR, BRAF, BCOR, CALR, CDKN1B, CDKN2A
Column: 12957_2023_3234_MOESM1_ESM.docx-0-ALK_1

Genes (23): CD70, CTNNB1, FOXO1, CREBBP, ERBB4, CD58, FBXW7, DNMT3A, CD83, DDX3X, CIITA, CD79A, CYLD, DTX1, FAT1, CXCR4, EP300, CDKN2C, CTLA4, CD79B, FBXO11, FAS, CD274
Column: 12957_2023_3234_MOESM1_ESM.docx-0-CDKN2B

Genes (21): CD58, CD70, CTNNB1, FBXO11, FBXW7, FAS, CDKN2C, CD79A, CIITA, FAT1, FOXO1, DNMT3A, DDX3X, CD274, CTLA4, ERBB4, DTX1, CD83, CYLD, CXCR4, CD79B
Column: 12957_2023_3234_MOESM1_ESM.docx-0-CDKN2B_1

Genes (24): HRAS, KMT2A, INPP5D, KIT, MEF2B, KDR, MTOR, KLHL6, IRF4, MED12, MDM2, MAP2K1, LYN, KRAS, JAK3, ID3, KDM6A, JAK1, JAK2, KMT2D, MAP3K14, KMT2C, IKZF1, MALT1
Column: 12957_2023_3234_MOESM1_ESM.docx-0-GNA13

Genes (23): KMT2C, KRAS, KMT2A, KDR, MAP3K14, MED12, JAK1, ID3, MTOR, KLHL6, LYN, JAK3, KMT2D, MAP2K1, MDM2, HRAS, MALT1, KDM6A, JAK2, IKZF1, KIT, INPP5D, MEF2B
Column: 12957_2023_3234_MOESM1_ESM.docx-0-GNA13_1

Genes (24): PRDM1, PIK3R1, PIK3CD, NFKBIE, PAX5, MYD88, NOTCH2, PLCG2, NF1, NOTCH1, PTPRD, PTPN6, NFKB1, SETD2, PDCD1LG2, PIK3CA, NRAS, ROS1, NFKB2, NFKBIA, POT1, RB1, PTEN, PIM1
Column: 12957_2023_3234_MOESM1_ESM.docx-0-MYC

Genes (23): PIM1, PDCD1LG2, PIK3CA, POT1, NOTCH1, PRDM1, NOTCH2, PTPRD, PIK3R1, NF1, NRAS, PIK3CD, ROS1, NFKBIA, PAX5, NFKB1, RB1, PLCG2, PTEN, NFKBIE, SETD2, NFKB2, PTPN6
Column: 12957_2023_3234_MOESM1_ESM.docx-0-

Genes (20): STAT6, SYK, SF3B1, TNFRSF14, XPO1, TRAF2, TRAF5, SOCS1, TBL1XR1, TNFAIP3, TET2, TP63, TRAF3, STAT3, TP53, TP73, SPEN, NSD2, SMARCA4, TCF3
Column: 12957_2023_3234_MOESM1_ESM.docx-0-SGK1

Genes (19): TET2, TNFRSF14, XPO1, TRAF2, STAT3, TRAF3, SOCS1, TRAF5, SPEN, STAT6, NSD2, TP73, SF3B1, SYK, TCF3, SMARCA4, TBL1XR1, TNFAIP3, TP63
Column: 12957_2023_3234_MOESM1_ESM.docx-0-SGK1_1

Paper: PMC10601260
